Gene lists read by software from the paper's tables and supplementary files (Rummagene). Names were converted to human gene symbols, whatever the organism studied; row order is not kept.

Genes (1913): AAMP, AARS1, ABCF1, ABCF2, ABHD14B, ABRAXAS2, ACADVL, ACAT1, ACAT2, ACBD3, ACIN1, ACOT13, ACP1, ACTB, ACTN1, ACTN4, ACTR3, ACY1, ADD1, ADD2, ADO, ADRM1, ADSL, AEBP2, AFF1, AFF4, AFG3L2, AGK, AGL, AGPS, AHCY, AHI1, AHNAK, AHSA1, AHSG, AIFM1, AK2, AKAP1, AKAP12, AKAP17A, AKIRIN2, AKR7A2, AKT1S1, ALB, ALDH18A1, ALDH1A1, ALDH1A2, ALDH9A1, ALDOA, ALDOC, ALG3, AMPD2, ANK1, ANKHD1, ANLN, ANP32A, ANTXR2, ANXA1, ANXA13, ANXA2, ANXA5, ANXA7, AP1B1, AP2A1, APEX1, APOBEC3D, APOBR, APOD, APOE, APOL2, APRT, ARCN1, ARF3, ARF4, ARF5, ARFGAP1, ARFGAP2, ARG1, ARGLU1, ARHGAP18, ARHGAP25, ARHGDIB, ARID1A, ARL6IP1, ARL6IP4, ARL8B, ARMC6, ARPC2, ARPP19, ARRB1, ASPH, ATAD3B, ATF6B, ATF7, ATF7IP, ATIC, ATL3, ATN1, ATP1A1, ATP2A2, ATP2A3, ATP5F1A, ATP5F1B, ATP5F1C, ATP5F1E, ATP5MF, ATP5MG, ATP5MK, ATP5PB, ATP5PD, ATP6V1A, ATP6V1E1, ATP6V1G1, ATP6V1H, ATXN10, ATXN2L, AZGP1, AZI2, BABAM1, BAG3, BAG6, BAIAP2L1, BAK1, BANF1, BAX, BAZ2A, BCAP29, BCAP31, BCAS1, BCCIP, BCL2L2, BCL9, BCL9L, BCLAF1, BCORL1, BID, BLVRB, BLZF1, BMS1, BNIP3, BOD1L1, BORCS6, BPNT1, BRAP, BRAT1, BRD8, BRI3BP, BRK1, BSDC1, BSG, BST2, BTF3, BUB3, BYSL, BZW1, BZW2, C11orf98, C1QBP, C1orf116, C1orf216, C1orf35, C5orf15, C5orf22, C9orf40, C9orf78, CACYBP, CALCOCO2, CALM1, CALML5, CALR, CALU, CAND1, CANX, CAP1, CAPG, CAPN1, CAPNS1, CAPRIN1, CAPZA1, CAPZA2, CAPZB, CARHSP1, CARS1, CASC3, CASP14, CASP3, CASS4, CAST, CAT, CAVIN2, CBFA2T3, CBFB, CBX3, CBX4, CBX5, CCAR1, CCAR2, CCDC12, CCDC124, CCDC59, CCDC8, CCDC82, CCDC86, CCDC9, CCDC97, CCNB1, CCNDBP1, CCT2, CCT3, CCT4, CCT5, CCT6A, CCT7, CCT8, CD2AP, CD2BP2, CD320, CD63, CD81, CD82, CDC37, CDC42, CDC42EP4, CDC50A, CDC5L, CDC73, CDCA3, CDK1, CDK11A, CDK11B, CDK2, CDKN2AIP, CDT1, CDV3, CELF1, CENPC, CENPH, CENPT, CENPU, CEP170, CEP290, CEP41, CEP43, CEP55, CEP72, CERT1, CFDP1, CFL1, CHAF1A, CHCHD3, CHCHD4, CHD2, CHD4, CHERP, CHKA, CHMP4A, CHMP5, CHORDC1, CHTOP, CIAPIN1, CISD1, CIZ1, CKAP2, CKAP5, CKB, CLASP2, CLCC1, CLEC11A, CLIC1, CLIC4, CLIP2, CLNS1A, CLPTM1, CLSPN, CLTA, CLTB, CMBL, CMPK1, CMTR1, CNBP, CNN2, CNOT11, CNPY2, COA4, COA7, COL1A1, COLGALT2, COMT, COPA, COPB2, COPRS, COPS3, COPS4, COPS5, CORO1B, CORO1C, COX17, COX20, COX4I1, COX5A, COX5B, COX6B1, CPD, CPPED1, CPSF3, CPSF7, CRAMP1, CREBZF, CRK, CRKL, CRPPA, CRYZ, CRYZL1, CS, CSDE1, CSE1L, CSRP1, CST4, CST6, CSTA, CSTB, CSTF2, CSTF2T, CSTF3, CT47A1, CTAG2, CTNNA1, CTNNB1, CTSB, CTSD, CTTN, CUEDC2, CUL2, CUL3, CUL4B, CWC15, CWC22, CWC27, CXXC5, CYB5B, CYB5R3, CYBA, CYCS, CYP51A1, CYRIB, CYSTM1, DAD1, DARS1, DAZAP1, DBI, DBN1, DBNL, DCAF8, DCD, DCPS, DCTN1, DCTN2, DCTN6, DCTPP1, DCUN1D5, DDAH2, DDB1, DDI2, DDIT3, DDX1, DDX17, DDX18, DDX19A, DDX21, DDX23, DDX24, DDX39A, DDX39B, DDX3X, DDX46, DDX5, DDX50, DDX51, DDX6, DECR1, DEK, DENR, DFFA, DHCR7, DHFR, DHPS, DHRS11, DHX16, DHX38, DHX9, DIAPH1, DIDO1, DIP2B, DIS3L2, DKC1, DLAT, DLD, DLGAP4, DLST, DNAJA1, DNAJA2, DNAJB1, DNAJB12, DNAJB2, DNAJC1, DNAJC21, DNAJC6, DNAJC7, DNAJC9, DNMT1, DNMT3B, DNPH1, DNTTIP2, DPAGT1, DPF2, DPM3, DPYSL2, DR1, DRAP1, DSC1, DSC2, DSG1, DSG3, DSP, DSTN, DTD1, DUS3L, DUT, DYNC1I2, DYNC1LI2, DYNLL1, DYRK3, EBNA1BP2, ECH1, ECHS1, EDC4, EDF1, EEA1, EEF1A1, EEF1B2, EEF1D, EEF1G, EEF2, EFHD2, EFTUD2, EGLN1, EGR1, EHBP1L1, EHMT1, EID1, EIF1B, EIF2B4, EIF2B5, EIF2D, EIF2S1, EIF2S2, EIF2S3, EIF3B, EIF3E, EIF3G, EIF3H, EIF3I, EIF3J, EIF3L, EIF4A1, EIF4A3, EIF4B, EIF4E, EIF4G1, EIF4G2, EIF4H, EIF5A, EIF5B, EIF6, ELAVL1, ELF1, ELOB, ELOC, ELP2, EMC2, EMC4, EMD, EME1, EML3, EML4, ENO1, ENSA, ENY2, EPB41, EPB41L2, EPHB4, EPPK1, EPRS1, EPS15L1, ERCC1, ERCC5, ERGIC3, ERH, ERO1A, ERP29, ERP44, ESD, ESS2, ESYT1, ETF1, ETFA, ETFB, EWSR1, EXOSC3, EXOSC8, EXOSC9, EZR, F11R, FABP5, FAF1, FAH, FAM117A, FAM50A, FAM8A1, FARSA, FASTKD4, FAU, FBXO28, FBXO30, FCGR2A, FDFT1, FDPS, FEN1, FFAR4, FGA, FGB, FH, FHL3, FHOD1, FIP1L1, FKBP1A, FKBP3, FKBP4, FKBP5, FLG, FLG2, FLNA, FLNB, FLNC, FLOT1, FLVCR1, FLYWCH2, FNBP4, FRG1, FRMD8, FSCN1, FTH1, FUBP1, FUS, G3BP1, G6PD, GALNT2, GAN, GANAB, GAPDH, GAPVD1, GART, GATA2, GATAD2A, GATAD2B, GBE1, GCFC2, GCN1, GDI1, GDI2, GET3, GFAP, GFM1, GFPT1, GFUS, GGCT, GHITM, GIGYF1, GIGYF2, GLG1, GLMN, GLO1, GLRX, GLRX2, GLRX3, GLS, GLTP, GLUD1, GLUL, GM2A, GMFG, GMNN, GMPPA, GMPS, GNAS, GNB1, GNB3, GNB4, GNG5, GNL2, GNPNAT1, GOLGA2, GOLGA3, GOLIM4, GOT1, GPATCH4, GPATCH8, GPHN, GPI, GPKOW, GPN1, GPRIN1, GPS1, GRB2, GRHPR, GRID1, GRIPAP1, GRN, GRPEL1, GRSF1, GRWD1, GSDMA, GSE1, GSK3A, GSN, GSPT1, GSR, GSTK1, GSTO1, GSTP1, GTF2E1, GTF2F1, GTF3C3, GTSF1, GYPA, GYPC, H1-10, H1-2, H1-3, H1-5, H2AC1, H2AC11, H2AC12, H2AC14, H2AC18, H2AC20, H2AC21, H2AC25, H2AC4, H2AC6, H2AC7, H2AJ, H2AX, H2AZ1, H2BC12, H3C1, H4C1, HADH, HARS1, HAT1, HAUS7, HBE1, HBG2, HBS1L, HBZ, HCCS, HCLS1, HDGF, HDGFL2, HDIP1, HDLBP, HEMGN, HEXB, HEXIM1, HIC2, HIGD1A, HINT1, HIRIP3, HK1, HM13, HMGA1, HMGCS1, HMGN5, HMMR, HMOX2, HNRNPA0, HNRNPA1, HNRNPA2B1, HNRNPA3, HNRNPAB, HNRNPC, HNRNPD, HNRNPF, HNRNPH3, HNRNPK, HNRNPL, HNRNPM, HNRNPU, HNRNPUL1, HNRNPUL2, HP1BP3, HPCAL1, HPRT1, HRNR, HSD17B10, HSD17B4, HSDL2, HSP90AA1, HSP90AB1, HSP90B1, HSPA14, HSPA1A, HSPA1B, HSPA1L, HSPA4, HSPA4L, HSPA5, HSPA6, HSPA8, HSPA9, HSPB1, HSPD1, HSPE1, HSPH1, HTATIP2, HTATSF1, HYOU1, HYPK, IARS2, ICAM1, ID1, IDH1, IDH2, IDH3A, IER2, IFITM1, IGF2BP1, IGF2BP2, IGF2BP3, IGF2R, IK, IKZF1, ILF3, IMMT, IMPDH1, IMPDH2, INCENP, IPO11, IPO5, IPO7, IQGAP1, IRF2BP2, IRGQ, ITGA5, ITGB1, IWS1, JCHAIN, JPT1, JPT2, JTB, JUN, JUNB, JUP, KANK2, KARS1, KAT7, KAT8, KDM1A, KHSRP, KIAA0586, KIAA0825, KIAA1143, KIAA1549, KIAA1755, KIF20A, KIF2A, KIF2C, KIF5B, KIFC1, KLC1, KLF16, KNSTRN, KPLCE, KPNA1, KPNA2, KPNB1, KPRP, KRI1, KRT1, KRT10, KRT13, KRT14, KRT15, KRT16, KRT17, KRT18, KRT19, KRT2, KRT23, KRT26, KRT27, KRT28, KRT3, KRT35, KRT4, KRT5, KRT6A, KRT6B, KRT6C, KRT7, KRT71, KRT72, KRT73, KRT74, KRT75, KRT76, KRT77, KRT78, KRT79, KRT8, KRT80, KRT84, KRT9, KTN1, LAMP1, LAP3, LARP1, LARP4, LARP4B, LARP7, LASP1, LCP1, LDHA, LDHB, LENG8, LEO1, LEPROT, LEPROTL1, LETM1, LGALS1, LGALS7, LIG1, LIMA1, LIMD1, LIMS1, LIN28B, LIN7C, LMAN2, LMBR1, LMNA, LMNB1, LMNB2, LNPEP, LOC102724594, LONP1, LRPPRC, LRRC27, LRRC59, LRRFIP1, LRRFIP2, LSM14A, LSM14B, LSM2, LSM8, LSR, LTA4H, LTV1, LUC7L, LUC7L2, LUC7L3, LYPLA1, LYPLAL1, LYZ, LZTS3, M6PR, MAEA, MAF1, MAGEB2, MAGEC1, MAGED1, MAGED2, MAGEF1, MAP1B, MAP3K1, MAP4, MAP7, MAP7D1, MAPK1, MAPK3, MAPRE1, MARCKSL1, MAT2A, MATR3, MAVS, MBNL1, MBOAT7, MCAM, MCL1, MCM10, MCM2, MCM3, MCM4, MCM6, MCM7, MDC1, MDH1, MDH2, MDM4, MEA1, MECP2, MESD, METAP2, METTL1, METTL2B, MFAP1, MGME1, MGST2, MIA2, MIA3, MICOS10, MIEN1, MIER2, MIMS2, MIX23, MKI67, MKRN1, MLEC, MNAT1, MNT, MON1B, MORF4L2, MPHOSPH8, MPP1, MPST, MRPL12, MRPL15, MRPL19, MRPL2, MRPL34, MRPS2, MRPS27, MRPS35, MRTO4, MSH3, MSN, MT2A, MTA2, MTCH2, MTDH, MTFP1, MTHFD1, MTHFR, MTHFS, MTPN, MTX1, MYCBP, MYH9, MYL12B, MYL3, MYL4, MYL6, MYL6B, NAA10, NAA30, NACA, NAP1L4, NAPA, NARS1, NASP, NBR1, NCAPH2, NDFIP2, NDRG2, NDUFA5, NEDD8, NEFH, NELFB, NELFE, NFATC2, NFKB2, NHERF1, NIFK, NIPBL, NIT1, NKAPD1, NKRF, NMI, NMT1, NOL7, NOLC1, NOM1, NOP14, NOP2, NPC1, NPC2, NPEPPS, NPM1, NQO1, NR3C1, NRBP1, NRDC, NSDHL, NSFL1C, NSMCE3, NSRP1, NTMT1, NUB1, NUCB1, NUCKS1, NUCLEOLIN, NUDC, NUDCD1, NUDCD2, NUDCD3, NUDT1, NUDT5, NUFIP2, NUP153, NUP205, NUP214, NUP98, NUSAP1, OARD1, OGA, OGDH, OGFR, OLA1, OPA1, OS9, OSBP, OSER1, OTUB1, OTUD5, OXCT1, OXR1, OXSR1, P4HB, PA2G4, PABPC1, PABPC4, PABPN1, PACSIN2, PAFAH1B1, PAFAH1B3, PAGE1, PAGE2B, PAGE4, PAGE5, PAGR1, PAICS, PAIP1, PAK2, PAM16, PARK7, PARP1, PAXBP1, PAXIP1, PBX2, PC, PCBP1, PCBP2, PCBP3, PCGF6, PCM1, PCMT1, PCNA, PCNP, PCNT, PCYT2, PDAP1, PDCD10, PDCD4, PDCD6IP, PDCL3, PDHA1, PDIA3, PDIA4, PDIA6, PDLIM1, PDLIM5, PDLIM7, PEA15, PEBP1, PELO, PER1, PEX14, PEX19, PFAS, PFDN4, PFDN5, PFKFB2, PFN1, PGAM2, PGAM5, PGD, PGK1, PGM2, PGRMC1, PGRMC2, PHB1, PHB2, PHF23, PHF5A, PHGDH, PHPT1, PI4K2A, PICALM, PIP, PIP4K2A, PITHD1, PITRM1, PJA2, PKM, PKN1, PKP1, PLAA, PLIN2, PLIN3, PLP2, PLS1, PLS3, PLSCR1, PMF1, PML, PMPCA, PMS2, PNISR, PNN, PNO1, POF1B, POGK, POLR2E, POLR2H, POLRMT, PPA1, PPA2, PPAT, PPHLN1, PPIA, PPIAL4F, PPIB, PPIG, PPIL4, PPL, PPM1G, PPM1H, PPME1, PPP1R10, PPP1R11, PPP1R12A, PPP1R14A, PPP1R14B, PPP1R2, PPP1R7, PPP1R9B, PPP2CB, PPP2R1A, PPP4R1, PPP5C, PPP6R1, PPWD1, PRDX1, PRDX2, PRDX3, PRDX4, PRDX6, PRG2, PRKAR1A, PRKAR2A, PRKAR2B, PRKCB, PRKCSH, PRKDC, PRMT1, PRMT3, PRMT5, PRMT6, PRP4K, PRPF38B, PRPF40A, PRPS1, PRRC2A, PRRC2C, PRTFDC1, PSAP, PSAPL1, PSD4, PSIP1, PSMA1, PSMA2, PSMA3, PSMA4, PSMA5, PSMA6, PSMA7, PSMB1, PSMB2, PSMB4, PSMB5, PSMB6, PSMB7, PSMC1, PSMC2, PSMC4, PSMC5, PSMC6, PSMD1, PSMD11, PSMD12, PSMD13, PSMD2, PSMD3, PSMD4, PSMD5, PSMD6, PSMD7, PSMD9, PSME1, PSME2, PTBP1, PTCHD3, PTGES3, PTMA, PTMS, PTPN1, PTPN18, PTPRC, PTTG1, PTTG1IP, PUDP, PUF60, PUM2, PURB, PUS1, PUS7, PWP1, PWWP2A, PXN, PYCR2, PYM1, QDPR, RAB10, RAB11A, RAB11FIP1, RAB14, RAB1A, RAB21, RAB32, RAB5C, RAB6A, RAB7A, RAB8A, RABEP2, RABL6, RAC1, RAC2, RAC3, RACK1, RAD21, RAD23A, RAD23B, RAD51, RAD54L2, RALA, RAN, RANBP1, RANBP2, RANBP3, RANGAP1, RAP1B, RAP1GAP, RAP2B, RBBP4, RBBP5, RBBP7, RBM10, RBM15, RBM17, RBM22, RBM25, RBM28, RBM3, RBM34, RBM39, RBM4, RBM42, RBM6, RBMX2, RBX1, RCC1, RCC2, RCOR3, RCSD1, RDH13, RDX, REPIN1, RETREG3, RFC3, RFX1, RGS10, RGS3, RHOC, RHOG, RHOT2, RHOXF2B, RIF1, RIMOC1, RING1, RIOK1, RIOX1, RIPK1, RLIG1, RNASEH2B, RNASEH2C, RNF113A, RNF114, RNF126, RNF14, RNF170, RNF181, RNF20, RNF214, RNF5, RNF8, RNH1, RNPEP, RNPS1, ROMO1, ROR1, RPA1, RPA2, RPL10, RPL10A, RPL11, RPL12, RPL13, RPL13A, RPL14, RPL15, RPL17, RPL18, RPL18A, RPL19, RPL22, RPL23, RPL23A, RPL24, RPL26, RPL27, RPL27A, RPL28, RPL29, RPL3, RPL30, RPL31, RPL34, RPL35, RPL35A, RPL36, RPL36A, RPL36AL, RPL37A, RPL5, RPL6, RPL7, RPL7A, RPL8, RPLP0, RPLP2, RPN1, RPRD1B, RPS10, RPS11, RPS12, RPS13, RPS14, RPS18, RPS19, RPS2, RPS20, RPS21, RPS24, RPS25, RPS26, RPS27, RPS28, RPS3, RPS3A, RPS4X, RPS5, RPS6, RPS7, RPS8, RPSA, RRAS2, RRBP1, RREB1, RRM1, RRP1, RRP12, RRP8, RSF1, RSL1D1, RSRC1, RSRC2, RTCB, RTF1, RTF2, RTN3, RTN4, RUVBL1, RUVBL2, S100A11, S100A14, S100A6, S100A7, S100A8, S100P, S100PBP, SAAL1, SACM1L, SAE1, SAFB, SAFB2, SAMD9, SAMSN1, SAP30BP, SAR1A, SARAF, SARNP, SART1, SART3, SBDS, SCAF8, SCAMP2, SCAMP3, SCAND1, SCG3, SDC3, SDC4, SDE2, SDHA, SEC13, SEC22B, SEC24B, SEC24C, SEC61A1, SEC61B, SEC62, SEC63, SEL1L, SELENOF, SELENOS, SEPSECS, SEPTIN9, SERBP1, SERF2, SERPINB12, SERPINB13, SERPINB5, SERPINB6, SET, SF1, SF3A1, SF3A2, SF3A3, SF3B1, SF3B2, SF3B3, SF3B4, SF3B5, SFN, SFPQ, SFT2D2, SGTA, SH3BGRL, SH3BGRL3, SH3BP5, SH3BP5L, SH3KBP1, SHMT2, SHQ1, SHROOM3, SHTN1, SIPA1, SIRT1, SKP1, SLC12A2, SLC16A1, SLC19A1, SLC1A5, SLC25A3, SLC25A5, SLC25A6, SLC29A1, SLC29A2, SLC30A1, SLC35A4, SLC38A1, SLC38A10, SLC38A2, SLC38A5, SLC39A1, SLC3A2, SLC4A1AP, SLC52A2, SLC7A5, SLIRP, SLK, SLTM, SLU7, SLURP1, SMARCA4, SMARCA5, SMARCAD1, SMARCC1, SMARCE1, SMC4, SMG9, SMIM1, SMS, SNAP23, SNAP29, SNCG, SND1, SNRNP200, SNRNP27, SNRNP70, SNRPA, SNRPB, SNRPB2, SNRPC, SNRPD2, SNRPF, SNX18, SNX2, SON, SORBS1, SOX18, SP1, SP100, SP2, SP6, SPAG7, SPAG9, SPCS2, SPEN, SPINK5, SPN, SPR, SPRR2E, SPRY4, SPRYD4, SPTAN1, SPTBN1, SQSTM1, SRA1, SREBF2, SREK1, SRGN, SRI, SRM, SRP14, SRP19, SRP54, SRP72, SRPRB, SRRM1, SRRM2, SRRT, SRSF1, SRSF11, SRSF2, SRSF3, SRSF4, SRSF5, SRSF7, SRSF9, SS18, SSB, SSBP3, SSR4, SSX2, ST13, STAMBP, STAT5A, STC1, STEAP3, STIP1, STMN1, STMN3, STOML2, STRAP, STRIP1, STT3A, STX12, STX1A, STX3, STX7, SUB1, SUCLG2, SUDS3, SUGP1, SUGT1, SUMO1, SUMO3, SUPT5H, SUPT6H, SURF6, SYAP1, SYNGR2, TACC1, TACC3, TAF10, TAF11, TAF12, TAF15, TAF7, TAF8, TAGLN2, TAL1, TALDO1, TARBP2, TARDBP, TARS1, TBC1D10B, TBCA, TBCB, TBPL1, TCAF1, TCEA1, TCEAL4, TCEAL8, TCF12, TCOF1, TCP1, TDP2, TDRD15, TERF1, TERF2, TERF2IP, TES, TFPI, TFRC, TGFB1, TGM2, TGM3, TGOLN2, THBS1, THOC1, THOP1, THRAP3, THUMPD1, TIA1, TIMCC, TIMM10, TIMM17B, TIMM50, TIPRL, TJP1, TJP2, TKFC, TKT, TLE3, TLN1, TM9SF2, TMBIM1, TMCO1, TMED10, TMEM106B, TMEM109, TMEM128, TMEM214, TMEM256, TMEM43, TMF1, TMPO, TMSB10, TMSB4X, TMUB2, TMX1, TMX3, TMX4, TNFAIP2, TNFRSF1B, TNKS, TNPO1, TNPO3, TNRC6B, TOE1, TOMM22, TOMM40, TOMM70, TOP1, TOR1AIP1, TOR1AIP2, TOX4, TP53BP1, TPD52L2, TPI1, TPM3, TPM4, TPP1, TPP2, TPR, TPT1, TPX2, TRA2A, TRA2B, TRAFD1, TRAP1, TRAPPC12, TRAPPC3, TRIM24, TRIM28, TRIM65, TRIP12, TRIP13, TRIP6, TRIR, TRMT1, TRMT10C, TRMT1L, TRMT2A, TRPV2, TSC22D2, TSEN15, TSEN34, TSFM, TSG101, TSN, TSPAN13, TSPYL1, TSPYL2, TSPYL4, TSPYL6, TSR1, TSR2, TSR3, TTC1, TTI2, TTLL12, TUBA1B, TUBA1C, TUBB, TUBB4A, TUBB4B, TUBB6, TUFM, TUT1, TWF1, TXLNA, TXN, TXNDC15, TXNDC17, TXNDC2, TXNDC5, TXNL1, TXNRD1, U2AF2, U2SURP, UBA1, UBA2, UBA6, UBAC1, UBAP2, UBAP2L, UBB, UBE2E3, UBE2I, UBE2K, UBE2L3, UBE2M, UBE2N, UBE2O, UBE2V1, UBE2V2, UBE3A, UBE4A, UBE4B, UBQLN1, UBQLN2, UBQLN4, UBR3, UBR4, UBR7, UBXN1, UBXN10, UBXN4, UBXN7, UCHL5, UHRF1, UMAD1, UNC45A, UPF1, UPF3B, UQCC4, UQCRC1, UQCRC2, UQCRH, UQCRQ, USE1, USO1, USP10, USP14, USP15, USP39, USP42, USP5, USP7, USP9X, USP9Y, UTP14A, UTP25, UTP3, UTS2, VAMP2, VAMP8, VAPA, VAPB, VARS1, VASP, VAT1, VBP1, VCL, VCP, VCPIP1, VCX, VDAC1, VDAC2, VGF, VIM, VMA21, VPS35, VPS51, WAPL, WARS1, WASHC2A, WASHC3, WBP1L, WDR1, WDR44, WDR48, WDR77, WFDC12, WIPF2, WRNIP1, WTAP, WWP2, XIAP, XPO1, XPO5, XPO7, XRCC4, XRCC5, XRCC6, XRN2, YARS1, YBX1, YBX3, YKT6, YLPM1, YTHDC1, YTHDF2, YWHAB, YWHAE, YWHAG, YWHAH, YWHAQ, YWHAZ, YY1, ZBTB10, ZBTB17, ZBTB33, ZBTB5, ZC3H11A, ZC3H13, ZC3H14, ZC3H18, ZC3H4, ZC3HC1, ZCCHC8, ZFAND3, ZFAND5, ZFAND6, ZFR, ZKSCAN1, ZMPSTE24, ZNF180, ZNF207, ZNF239, ZNF277, ZNF280A, ZNF281, ZNF385A, ZNF410, ZNF428, ZNF444, ZNF512B, ZNF532, ZNF555, ZNF579, ZNF609, ZNF668, ZNF696, ZNF768, ZNF777, ZNF800, ZNHIT6, ZPR1, ZRANB2, ZSCAN12, ZYX
Column: mmc1.xlsx-Dde_Trial_1-Unnamed_2
Caption: Supplemental Table S1

Paper: PMC9971285 (part 2 of 3)
